Source: Rummagene, which extracts columns of genes from supplementary tables. Genes are given as human symbols even where the study used another organism, and not in the table's order.

Genes (130): CBL SUFU ATR IGF1R EPHA5 VHL MPL RPTOR SMARCB1 MITF NOTCH1 GNAS EPHB1 SMARCA4 PTPRD CEBPA GATA1 BRAF CTNNB1 BCL6 CCND2 CDK4 EGFR APC ERBB2 TGFBR2 AKT2 STK11 RAF1 KRAS CDK6 FANCA NFKBIA FBXW7 JAK3 FGFR4 CARD11 AKT1 TP53 ATM PAX5 SMO CCNE1 GNA11 IKZF1 BRCA2 MYC PTEN KIT AURKA TSC2 PIK3CA EMSY CDK8 JAK2 AKT3 CCND1 SMAD4 ARAF RB1 PIK3CG USP9X ERBB4 MAP2K1 LRP1B PIK3R1 PIK3R2 MLH1 AR ABL1 SMAD2 KDM6A WT1 BARD1 IDH2 BRCA1 FLT4 MET TOP1 CDH1 TET2 FGFR2 MDM2 MYCL PDGFRA NF2 NOTCH2 MSH6 DNMT3A NRAS MCL1 JUN ALK PBRM1 MYCN NTRK3 RUNX1 BAP1 CRKL MEN1 MSH2 FLT3 FGFR1 EZH2 FGFR3 ARID2 BCL2L2 CDKN2A PTPN11 EPHA3 CDKN2C TNFAIP3 PTCH1 MDM4 IRS2 RICTOR TSC1 CREBBP ERBB3 KDR MTOR ARID1A SRC HRAS SOX2 NTRK1 NF1 CCND3 FLT1 RET
Column: kccy-14-14-1053669-s001.docx-0-Gene_name
Caption: 1053669_supplemental_files.docx

Genes (8): KRAS SOX2 CDKN2A CCND1 NOTCH1 PIK3CA TP53 FBXW7
Column: kccy-14-14-1053669.nxml--Unnamed_0
Caption: 4%, P = 0 .001, and FBXW7 (7% versus 3%, P = 0 .048), **Table 2**  Alteration frequency differences in squamous versus non-squamous cell carcinomas (multivariable analysis)AlterationsTP53PIK3CACDKN2ASOX2CCND1NOTCH1FBXW7KRAS

Paper: PMC4613537
